Paper: PMC1262732
Gene lists read by software from the paper's tables and supplementary files (Rummagene). Names were converted to human gene symbols, whatever the organism studied; row order is not kept.

Column: 1746-6148-1-3.nxml--Gene
Caption: to the geNorm application showed six different stability series, one for each tissue (Table **3**)  HK genes stability series for each tissueGAPDH-G6PDHSDHAYWHAZRPL19ACTB
Genes (7): H6PD, YWHAZ, GAPDH, RPL19, SDHA, ACTB, PRNP
